Paper: PMC7505923
Source: Rummagene, which extracts columns of genes from supplementary tables. Genes are given as human symbols even where the study used another organism, and not in the table's order.

Column: fendo-11-00621.nxml--Gene
Caption: largest association coefficient with EPIA-S (β = −0.347; SE = 0.024; P = 3.31E−47, **Table 2**)  Leading SNPs of the identified metabolites and their associations with PCOS–ZMYM6PALM2CACNA2D1PDE1CSLC44A5LOC105376595ZCWPW1DOCK2VWA3BDLGAP4OTX2-AS1LOC105370513
Genes (9): CACNA2D1, DLGAP4, DOCK2, PALM2AKAP2, PDE1C, SLC44A5, VWA3B, ZCWPW1, ZMYM6
